Paper: PMC11984749
Gene lists read by software from the paper's tables and supplementary files (Rummagene). Names were converted to human gene symbols, whatever the organism studied; row order is not kept.

Column: ppat.1012233.s005.pdf-1-GENE
Genes (72): KDR ICAM1 RPL18 THSD7A BACE2 UGCG RPL34 RPL36A SEC61B SYNE2 RPL39 RPS12 IER3 EEF1B2 NRP1 PIGX RPS5 ATP6V1G1 MEF2C NDUFAB1 RPL36 SLC25A5 NDUFB6 NOTCH4 DDOST RPS20 RPS4X SH3BGRL RPS26 RPL10A COX4I1 EDNRB RPL11 FLT4 EEF1D COPZ1 ARRB1 RPS10 RPSA SNRPE EEF1G CD63 NDUFA5 FUNDC2 RPL19 BSG RPLP0 RPS16 SSR2 RPS15 PRELID1 RPN2 RPL23A RPL12 SOS1 ITGA6 CD36 ITGA1 RPL17 RPS17 TSPAN7 RPL4 VAMP5 SOX17 COX6C IL6ST HEXB OSTC SPCS2 RPL26 DAD1 RPS3
